Paper: PMC5970127
Source: Rummagene, which extracts columns of genes from supplementary tables. Genes are given as human symbols even where the study used another organism, and not in the table's order.

Column: 13550_2018_Article_388.nxml--Gene
Caption: Total messenger ribonucleic acid (mRNA) was isolated from MDA-MB-23**1**  Primer sequences used for qPCR analysisGAPDHTGM1TGM2TGM3TGM5F13A1
Genes (6): TGM1, TGM2, TGM3, GAPDH, F13A1, TGM5
